Paper: PMC12824617
Source: Rummagene, which extracts columns of genes from supplementary tables. Genes are given as human symbols even where the study used another organism, and not in the table's order.

Column: mmc2.xlsx-S6_KDM_genes-Approved_symbol
Genes (25): UTY, KDM4D, KDM6A, KDM3B, KDM8, KDM5A, KDM4F, KDM2A, KDM4A, KDM1B, KDM5C, PHF8, KDM1A, KDM3A, KDM5D, KDM4E, KDM5B, KDM7A, KDM6B, RSBN1, KDM4B, KDM2B, KDM4C, JMJD1C, PHF2

Column: mmc2.xlsx-S6_KDM_genes-Previous_symbols
Genes (12): KDM4C, KDM2A, KDM5B, KDM6B, JMJD1C, KDM4E, KDM4D, KDM8, KDM6A, KDM4B, KDM2B, KDM7A

Column: mmc2.xlsx-S7_KDM_genes_literature-symbol
Genes (12): KDM1A, JMJD1C, PHF8, KDM6B, KDM5A, KDM2A, KDM2B, KDM6A, KDM5C, KDM3B, KDM5B, KDM4B
